Paper: PMC9148962
Source: Rummagene, which extracts columns of genes from supplementary tables. Genes are given as human symbols even where the study used another organism, and not in the table's order.

Column: fonc-12-884559.nxml--Upregulated_miRNAs
Caption: target genes could interact with each other. The top ten hub genes listed in **Table 2**  Hub genes identified in the PPI interactionGene symbolTP53VEGFAIL6PIK3CDSTAT3CDK2NFKB1CDH1ERBB2MDM2
Genes (10): ABL1, CDK1, CDKN1A, GNAI2, GRB2, H2AX, HRAS, PIK3CD, TGFB1, TP53

Column: fonc-12-884559.nxml--Unnamed_2
Caption: target genes could interact with each other. The top ten hub genes listed in **Table 2**  Hub genes identified in the PPI interactionGene symbolTP53VEGFAIL6PIK3CDSTAT3CDK2NFKB1CDH1ERBB2MDM2
Genes (10): CDH1, CDK2, ERBB2, IL6, MDM2, NFKB1, PIK3CD, STAT3, TP53, VEGFA
